Gene lists read by software from the paper's tables and supplementary files (Rummagene). Names were converted to human gene symbols, whatever the organism studied; row order is not kept.

Genes (1237): AAMDC, AAMP, ABCC1, ABCD3, ABCE1, ABCF1, ABHD10, ABHD6, ACAA1, ACAA2, ACACA, ACAD8, ACAD9, ACADSB, ACAT2, ACIN1, ACOT13, ACOT7, ACOX1, ACOX3, ACP1, ACSL1, ACTB, ACTN4, ACTR10, ACTR1A, ACTR2, ACTR3, ADA, ADD1, ADD3, ADSS2, AFG2B, AFG3L2, AGFG1, AGL, AGO3, AHCY, AHNAK, AHSA1, AHSG, AIFM1, AIMP1, AIP, AKAP8L, AKR1B1, AKR7A2, AKT2, ALAD, ALB, ALDH5A1, ALDH9A1, ALDOC, ALG1, ALG2, ALG8, ANAPC1, ANAPC16, ANAPC4, ANKMY2, ANKRD28, ANP32A, ANP32B, ANP32E, ANXA1, ANXA11, ANXA2, ANXA4, ANXA5, ANXA6, ANXA7, AP1M1, AP1S1, APBB1IP, API5, APOA1, APPL1, APRT, ARF3, ARF4, ARFGAP2, ARG1, ARHGDIB, ARHGEF1, ARHGEF2, ARHGEF6, ARID1A, ARID2, ARIH1, ARL8B, ARMC6, ARPC1A, ARPC2, ARPC3, ARPC4, ARPC5, ASH2L, ATAD1, ATE1, ATG3, ATG4B, ATIC, ATP1A1, ATP5F1A, ATP5F1B, ATP5F1E, ATP5PB, ATP5PO, ATP6V0A2, ATP6V1B2, ATP6V1E1, ATXN10, ATXN2L, AURKA, AURKB, AZGP1, BAZ1B, BCAS2, BCKDHB, BDH1, BDH2, BLK, BLVRA, BNIP1, BOP1, BROX, BTAF1, BUB3, BUD31, C1QBP, CA8, CACYBP, CALR, CAMK2G, CAMK4, CAMKK1, CAMKK2, CAND1, CAPG, CAPN1, CAPNS1, CAPZA2, CASP14, CASP2, CASP6, CASP8, CAT, CBFB, CBX3, CBX5, CCT2, CDC123, CDC23, CDC37, CDCA7, CDK1, CDK17, CDK2, CDK4, CDK5, CDK6, CDK7, CDK9, CDKL5, CDKN2AIP, CES3, CFAP20, CFL1, CGGBP1, CHD1, CHD1L, CHEK2, CHERP, CHUK, CHURC1, CILK1, CISD2, CKAP5, CLIC4, CLK1, CLK2, CLK3, CLPX, CLTB, CMPK2, CMSS1, CMTR2, CNN2, CNOT1, CNOT10, CNOT6L, CNP, COPB1, COPB2, COPE, COPG1, COPG2, COPS2, COPS4, COPS5, COPS6, COPS7B, COTL1, CPNE3, CPSF3, CPSF4, CRYBG1, CRYL1, CS, CSK, CSN1S1, CSNK1A1, CSNK2A1, CSNK2A2, CSTB, CTBP1, CTNNBL1, CTPS1, CTSA, CTSD, CUL1, CUTA, CYB5B, CYB5R3, CYC1, CZIB, DARS1, DARS2, DAZAP1, DBN1, DCAF11, DCAF16, DCAF7, DCD, DCK, DCPH1, DCPS, DCTD, DCTN5, DCXR, DDAH2, DDOST, DDT, DDX18, DDX19A, DDX23, DDX27, DDX41, DDX5, DDX50, DDX6, DECR1, DEK, DENR, DERA, DFFB, DGKE, DHCR7, DHX36, DHX38, DHX9, DIP2B, DKC1, DLST, DNAAF10, DNAJA2, DNAJB1, DNAJC13, DNAJC7, DNM2, DNPEP, DNTT, DOCK10, DOCK2, DPYSL2, DRAP1, DSC1, DSP, DSTN, DSTYK, DUS3L, DUSP12, DUT, DYNC1H1, DYRK1A, ECH1, ECHS1, ECM1, EED, EEF1D, EEF1E1, EEF1G, EFL1, EFTUD2, EHD1, EIF1, EIF1AX, EIF2AK2, EIF2AK4, EIF2B4, EIF2B5, EIF3A, EIF3C, EIF3E, EIF3F, EIF3H, EIF3I, EIF3J, EIF3K, EIF3M, EIF4A1, EIF4G1, EIF4G2, EIF5, EIF5A, EIF5B, EIPR1, ELAVL1, ELMO1, ELMOD2, ELOB, ELOC, EMC4, ENO1, ENOPH1, EPB41L2, EPHX2, ERH, ERP29, ESD, ESYT1, ESYT2, ETF1, ETFA, ETFB, ETS1, EXOC5, EXOSC1, EXOSC10, EXOSC2, EXOSC3, EXOSC5, EXOSC7, EXOSC9, EZR, FABP5, FADS2, FAHD1, FASN, FBL, FBXL18, FBXL20, FBXO3, FDFT1, FDPS, FDXR, FECH, FER, FERMT3, FH, FHIP2A, FHL1, FKBP1A, FKBP5, FKBP8, FLG, FLG2, FLNB, FNBP1, FRYL, FTO, FUS, G3BP1, GABARAPL2, GAK, GALE, GANAB, GAPDH, GAS2, GBE1, GBF1, GCLM, GCN1, GDI1, GEMIN5, GET3, GGH, GLIPR2, GLRX, GLS, GLUD1, GLUL, GLYR1, GMFB, GMPPA, GMPS, GNAI2, GNB1, GNB2, GNE, GNL1, GNL3, GNPAT, GNPNAT1, GOT2, GPD1L, GPHRB, GPKOW, GPS1, GRHPR, GRK2, GRK3, GSDMD, GSK3A, GSK3B, GSR, GSS, GSTM1, GSTP1, GTF2H2, GTF3C3, GYS1, H1-2, H1-3, H1-5, H2AZ1, H2BC17, HADH, HADHA, HADHB, HAGH, HARS1, HARS2, HBB, HCLS1, HDGF, HEATR1, HELLS, HINT1, HM13, HMGB1, HMGCL, HMGN2, HNRNPA1, HNRNPA2B1, HNRNPA3, HNRNPAB, HNRNPC, HNRNPD, HNRNPDL, HNRNPF, HNRNPH2, HNRNPH3, HNRNPK, HNRNPM, HNRNPR, HPRT1, HRNR, HSD17B10, HSD17B11, HSD17B4, HSDL1, HSDL2, HSP90AA1, HSP90AB1, HSP90B1, HSPA1A, HSPA5, HSPA9, HSPB1, HSPBP1, HSPE1, HUS1, HUWE1, IDE, IDH2, IDH3A, IDH3B, IGBP1, IGF2BP1, IKZF1, ILF3, IMMT, IMPA1, INTS11, INTS9, IPO7, IRAK1, IRAK4, ISOC1, ITK, ITPR2, IVD, JUP, KCTD12, KDM1A, KDM3A, KHDRBS1, KHSRP, KIF2A, KIF2C, KIF5B, KPLCE, KPNA2, KPNA3, KPNB1, KRT1, KRT10, KRT13, KRT14, KRT16, KRT17, KRT2, KRT23, KRT31, KRT34, KRT36, KRT4, KRT5, KRT6B, KRT77, KRT78, KRT80, KRT81, KRT84, KRT85, KRT9, KRTAP13-2, KTI12, KYAT3, LAMTOR2, LANCL2, LARS2, LASP1, LCK, LCMT1, LCP1, LGALS9, LIMK1, LIMK2, LMAN2, LMNB2, LONP1, LPCAT1, LPXN, LRRC14, LRRC57, LRRC59, LRRFIP1, LSG1, LSM12, LYPLA1, LYPLA2, LYZ, MAGOHB, MAP2K1, MAP2K2, MAP2K4, MAP3K2, MAP3K7, MAP4K1, MAP4K2, MAP4K4, MAP4K5, MAPK1, MAPK12, MAPK14, MAPK3, MAPK8, MAPK9, MAPKAPK2, MAPRE1, MAPRE2, MARCKSL1, MAST3, MASTL, MAT2A, MAT2B, MAVS, MBOAT7, MCAT, MCM3, MCM4, MCM5, MCM7, MCTS1, MDN1, ME2, MED14, MED24, MEMO1, METAP1, METTL16, MGLL, MGMT, MIF, MIPEP, MIS18A, MMS19, MOB1B, MOB4, MORF4L1, MPDU1, MPG, MPI, MPST, MPV17, MRPL32, MRPL38, MRPL39, MRPL43, MRPL45, MRPL50, MRPL53, MRPS15, MRPS16, MRPS2, MRPS27, MRPS28, MRPS5, MRPS9, MSI2, MSN, MSTO1, MT-ATP8, MT-CO2, MTCH2, MTF2, MTOR, MTPAP, MTPN, MTREX, MUCL1, MVB12A, MYBBP1A, MYD88, MYG1, MYH9, MYL6, MYO18A, MYO1G, NAA10, NAA25, NAA35, NAA50, NAE1, NAMPT, NANP, NAPA, NARS1, NARS2, NCAPG, NCBP1, NCBP2, NCKAP1L, NDUFA7, NDUFB9, NDUFS1, NDUFS2, NDUFS7, NEK2, NEK3, NEK7, NEK9, NFKB1, NHERF1, NHP2, NIF3L1, NIP7, NIPSNAP1, NIPSNAP2, NIT2, NKIRAS2, NKRF, NLE1, NME2, NNT, NOC2L, NOL10, NOL11, NOL9, NONO, NOP2, NOP58, NOSIP, NPEPPS, NPM1, NSA2, NSDHL, NSF, NSMAF, NSMCE2, NT5C3B, NUBP2, NUCLEOLIN, NUDC, NUDCD1, NUDT1, NUDT21, NUMA1, NUP188, NUP205, NUP210, NUP43, NUP98, NUTF2, NVL, OARD1, OAS3, OGDH, ORC3, ORC4, OSBP, OSBPL8, OSGEP, OXCT1, OXSR1, P4HB, PA2G4, PABPC1, PABPC4, PAFAH1B2, PAFAH2, PAICS, PAK2, PAPOLA, PAPSS1, PARK7, PARN, PARP1, PARP16, PBK, PCBP1, PCBP2, PCCA, PCCB, PCGF2, PCID2, PCK2, PCYT2, PDCD2L, PDCD4, PDE12, PDHA1, PDHB, PDIA3, PDIA4, PDIA6, PDLIM1, PDPR, PDS5A, PDS5B, PES1, PEX11B, PFAS, PFDN2, PFDN5, PFKL, PFN1, PFN2, PGAM5, PGGT1B, PGK1, PGLS, PGM2, PGM2L1, PGP, PHB1, PHF6, PHIP, PHKG2, PHPT1, PIK3C3, PIK3R4, PIP, PIP4K2A, PITHD1, PITPNA, PITPNB, PITRM1, PKN1, PKP1, PLAA, PLK1, PLPBP, PMM2, PNKP, PNP, PNPLA6, POF1B, POLA2, POLB, POLD1, POLD2, POLDIP3, POLR2A, POLR2B, POLRMT, POR, PPA1, PPA2, PPAT, PPIA, PPIB, PPID, PPIF, PPIG, PPIH, PPIL1, PPP1CA, PPP1CB, PPP1CC, PPP2CA, PPP2R1A, PPP2R1B, PPP2R2A, PPP2R5D, PPP4C, PPP6C, PPP6R3, PPWD1, PRDX1, PRDX2, PRDX3, PRDX5, PRDX6, PREP, PRKAA1, PRKACA, PRKAG1, PRKAR1A, PRKCA, PRKCB, PRKCH, PRKCQ, PRKDC, PRKRA, PRMT5, PRPF38A, PRPF4, PRPF6, PRPS1, PRPS2, PSIP1, PSMA3, PSMA6, PSMB1, PSMB2, PSMB5, PSMB6, PSMC2, PSMC3, PSMC5, PSMD1, PSMD10, PSMD11, PSMD14, PSMD7, PSME1, PSMF1, PSMG2, PSMG3, PTBP1, PTDSS1, PTGES3, PTK2B, PTPA, PTPN11, PTPN6, PTRH2, PUM1, PUS1, PWP1, PXMP2, PYCR1, PYCR2, PYGB, QNG1, RAB10, RAB7A, RAB8A, RABGGTB, RACK1, RALY, RANBP1, RANBP9, RAP1GDS1, RBBP4, RBM12, RBM25, RBM39, RBM4, RBM8A, RBMX, RBPJ, RCL1, RDH11, REEP5, RER1, RHOF, RHOG, RHOT1, RING1, RIOX2, RIPK1, RLIG1, RMDN1, RNASEH2A, RNASEH2C, RNF213, RNH1, RPIA, RPL11, RPL13, RPL14, RPL23A, RPL27, RPL29, RPL31, RPL38, RPL4, RPL7, RPL7A, RPL7L1, RPLP0, RPLP2, RPN1, RPS12, RPS13, RPS14, RPS17, RPS18, RPS19, RPS2, RPS20, RPS21, RPS24, RPS27, RPS3, RPS3A, RPS6KA1, RPS6KA3, RPS6KA4, RPS6KA5, RPS7, RPTOR, RRBP1, RRP12, RTCA, RTF2, RTN4IP1, RTRAF, RUNX1, S100A8, S100A9, SACM1L, SAE1, SAP30, SART3, SCAI, SCCPDH, SCFD1, SCP2, SDAD1, SDHC, SDR39U1, SEC22B, SEC23IP, SEC24B, SEC24C, SEC24D, SEC61A1, SEPHS1, SEPTIN1, SERBP1, SERPINB12, SERPINB8, SF3A1, SF3A2, SF3B1, SF3B2, SF3B4, SF3B6, SGK3, SGTA, SH2D1A, SH3BGRL3, SHMT1, SHMT2, SKP1, SLC16A3, SLC25A1, SLC25A10, SLC25A11, SLC25A3, SLC25A32, SLC25A4, SLC3A2, SLIRP, SLK, SMAD2, SMARCA4, SMARCA5, SMC1A, SMC3, SMCHD1, SMU1, SMYD5, SNRNP200, SNRNP40, SNU13, SNX6, SOAT1, SON, SP100, SPCS2, SPG21, SPR, SPRR2E, SPRR2G, SRC, SRI, SRM, SRP14, SRP19, SRP54, SRP72, SRPK1, SRRM1, SRRM2, SRRT, SRSF3, SRSF7, SSR4, STAG2, STAT1, STK11, STK24, STK26, STK3, STK33, STK35, STK38, STK38L, STK39, STK4, STOML2, STRAP, STT3A, STT3B, STXBP2, SUB1, SUCLA2, SUCLG1, SUCLG2, SUGT1, SYNCRIP, TAGLN2, TALDO1, TAOK3, TAP2, TARBP1, TARDBP, TASOR, TBC1D13, TBC1D15, TBC1D4, TBCA, TBCB, TBK1, TBP, TBPL1, TCOF1, TCP1, TDP1, TFAM, TGM1, TGM3, THAP11, THOC1, THOC3, THUMPD1, THYN1, TIA1, TIAL1, TIGAR, TIMCC, TIMM44, TIMM50, TLK2, TLN1, TM9SF2, TM9SF3, TMEM109, TMEM11, TMEM120A, TMEM135, TMEM205, TMEM33, TMSB4X, TMX1, TMX2, TNPO2, TNPO3, TOMM34, TOP1, TOP2A, TOP2B, TOP3B, TPM3, TPM4, TPT1, TRAF2, TRAP1, TRAPPC1, TRIM32, TRIM4, TRIP12, TRMT1, TRMT10C, TRMT112, TRMT1L, TRMT5, TRMT61A, TRRAP, TSFM, TSG101, TSLIG3B, TSN, TSR1, TTC27, TTC5, TTLL12, TUBA1B, TUBA1C, TUBE1, TWF2, TXN, TXNDC12, TXNDC17, TXNDC5, TXNL1, TXNL4A, TXNRD1, TYMS, UBA1, UBA2, UBA3, UBA6, UBASH3B, UBE2C, UBE2D2, UBE2I, UBE2L3, UBE2M, UBE2O, UBE2V1, UBE2V2, UBE3A, UBE4A, UBL5, UBR1, UBR2, UBR4, UBR5, UBR7, UBXN1, UCHL5, UFC1, UGDH, UNC119B, UNC13D, UNG, UPF1, UPF2, UQCRC1, UQCRC2, URB2, USO1, USP22, USP4, USP7, USP9X, UTP15, UTP18, UTP20, UTP23, UTP6, VAC14, VAPA, VAPB, VARS1, VBP1, VCP, VDAC1, VDAC2, VDAC3, VIM, VPS16, VPS26A, VPS29, VPS35, VPS4A, VPS8, VRK3, VTA1, WARS1, WASHC4, WDR45B, WDR48, WDR5, WDR62, WDR7, WDR70, WDR74, WDR75, WDR77, WDR89, WRAP73, XPO1, XPO7, XPOT, XRCC1, XRCC6, YKT6, YWHAB, YWHAZ, ZC3H11A, ZC3H14, ZC3H15, ZC3HAV1, ZC3HC1, ZCCHC3, ZER1, ZMPSTE24, ZMYM2, ZNF512
Column: mmc5.xlsx-QM385_target_engagement_10-gene_name

Genes (2017): AAK1, AAR2, AARS1, AARSD1, ABCC1, ABCD3, ABCE1, ABCF1, ABHD17B, ABL1, ABL2, ABRAXAS2, ACACA, ACAD10, ACAD8, ACAD9, ACADM, ACADS, ACADVL, ACAP1, ACAT1, ACAT2, ACBD3, ACIN1, ACLY, ACO2, ACOT7, ACOX3, ACSL3, ACTG1, ACTL6A, ACTN1, ACTN4, ACTR10, ACTR1A, ACTR2, ACTR3, ACVR1, ACVR1B, ACVR2B, ADA, ADD1, ADD3, ADH5, ADK, ADNP, ADSL, ADSS2, AFF4, AFG3L2, AGK, AGPS, AHCY, AHCYL1, AHSA1, AIFM1, AIMP1, AIMP2, AIP, AKAP11, AKAP8L, AKR1B1, AKT1, AKT2, ALB, ALDH18A1, ALDH1A1, ALDH1B1, ALDH9A1, ALDOA, ALG1, ALYREF, AMPD2, ANAPC1, ANAPC10, ANAPC5, ANAPC7, ANKRD28, ANKRD44, ANKRD52, ANO6, ANP32A, ANP32B, ANP32E, ANXA1, ANXA11, ANXA6, AP1B1, AP1G1, AP1M1, AP2A1, AP2A2, AP2B1, AP2M1, AP2S1, AP3B1, AP3D1, AP3S1, APEH, APEX1, APIP, APOBEC3D, APOBEC3G, APOL2, APPL1, APRT, AQR, ARCN1, ARF3, ARFGEF1, ARGLU1, ARHGAP17, ARHGAP45, ARHGDIA, ARHGDIB, ARHGEF1, ARHGEF2, ARHGEF6, ARHGEF7, ARID1A, ARID1B, ARID2, ARIH1, ARK2N, ARL1, ARL8B, ARPC1B, ARPC2, ARPC3, ARPC4, ASAH1, ASF1A, ASH2L, ASMTL, ATAD3A, ATG3, ATL3, ATP1A1, ATP1B3, ATP2A2, ATP2A3, ATP5F1A, ATP5F1B, ATP5F1C, ATP5F1D, ATP5F1E, ATP5IF1, ATP5MG, ATP5PB, ATP5PD, ATP5PO, ATP6V0D1, ATP6V1A, ATP6V1B2, ATP6V1E1, ATP6V1H, ATRX, ATXN10, ATXN2L, AURKA, AURKB, AZI2, B2M, BABAM1, BABAM2, BAG2, BAG6, BANF1, BAZ1A, BAZ1B, BAZ2A, BCAS2, BCAT1, BCCIP, BCKDHA, BCKDHB, BCL11B, BCL2L2, BCLAF1, BDH1, BECN1, BLK, BLMH, BMP2K, BMPR1A, BMPR2, BMS1, BOP1, BPNT1, BPTF, BRAF, BRCC3, BRD2, BRD4, BRD7, BSG, BTF3, BTF3L4, BUB1, BUB3, BUD13, BUD31, BZW1, BZW2, C1QBP, C2CD5, CAB39, CABLES2, CACYBP, CAD, CALCOCO2, CALR, CAMK1D, CAMK2D, CAMK4, CAMKK1, CAMKK2, CAND1, CANX, CAP1, CAPG, CAPN1, CAPRIN1, CAPZA1, CAPZA2, CAPZB, CARM1, CARMIL2, CARS1, CASC3, CAT, CBFB, CBX1, CBX3, CBX5, CCAR1, CCAR2, CCDC106, CCDC47, CCDC6, CCDC82, CCDC9, CCNA2, CCNB1, CCNB2, CCNC, CCNE2, CCNH, CCNK, CCNL1, CCNL2, CCNQ, CCNT1, CCNT2, CCT2, CCT3, CCT4, CCT5, CCT6A, CCT7, CCT8, CD2, CD3D, CD3E, CD3G, CD4, CDC16, CDC23, CDC27, CDC37, CDC40, CDC42, CDC42BPA, CDC5L, CDC73, CDIPT, CDK1, CDK10, CDK12, CDK13, CDK16, CDK17, CDK18, CDK2, CDK5, CDK5RAP3, CDK6, CDK7, CDK9, CDKL5, CDYL, CENPB, CERT1, CFAP20, CFL1, CHAF1B, CHAMP1, CHCHD3, CHD1, CHD2, CHD4, CHD8, CHEK1, CHEK2, CHI3L2, CHORDC1, CHRAC1, CHUK, CHURC1, CIAO1, CIAO2B, CIAPIN1, CILK1, CIT, CKAP5, CLEC11A, CLIC1, CLIP1, CLK1, CLK2, CLK3, CLK4, CLPB, CLPP, CLPX, CLTC, CLUH, CNBP, CNDP2, CNOT1, CNOT10, CNOT11, CNOT2, CNOT7, CNP, CNPY2, COMMD2, COPA, COPB1, COPB2, COPE, COPG1, COPG2, COPS2, COPS3, COPS4, COPS5, COPS6, COPS7A, COPS7B, COPS8, COQ8A, CORO1A, CORO1C, COTL1, COX4I1, CPSF1, CPSF2, CPSF3, CPSF4, CPSF6, CPT1A, CPVL, CREBBP, CRLF3, CRNKL1, CRYBG1, CRYZ, CS, CSDE1, CSE1L, CSK, CSNK1A1, CSNK1D, CSNK1G1, CSNK1G2, CSNK2A1, CSNK2A2, CSNK2B, CSTB, CSTF1, CTBP1, CTCF, CTDP1, CTDSPL2, CTNNBL1, CTPS1, CTR9, CTSA, CTSB, CTSC, CTSD, CTSG, CUL1, CUL2, CUL4A, CUL4B, CUL5, CWC22, CYB5B, CYB5R3, CYC1, CYRIB, CZIB, DAP3, DARS1, DAXX, DBN1, DBR1, DCAF1, DCAF7, DCD, DCK, DCP1A, DCPS, DCTN1, DCTN2, DCTN4, DCTN6, DCTPP1, DDB1, DDOST, DDR1, DDX1, DDX10, DDX17, DDX18, DDX19A, DDX21, DDX24, DDX39A, DDX39B, DDX3X, DDX41, DDX42, DDX46, DDX5, DDX50, DDX6, DEF6, DEK, DENND10, DFFA, DGKA, DHCR24, DHCR7, DHPS, DHRS4, DHX15, DHX16, DHX30, DHX9, DIABLO, DIAPH1, DKC1, DLAT, DLD, DLST, DMAC2, DNAAF10, DNAAF5, DNAJA1, DNAJA2, DNAJA3, DNAJB1, DNAJB11, DNAJB6, DNAJC7, DNAJC9, DNM1L, DNM2, DNMT1, DNMT3A, DOCK2, DPF2, DPM1, DPP3, DPYSL2, DR1, DRG1, DRG2, DSTN, DSTYK, DUT, DYNC1H1, DYNC1I2, DYNC1LI1, DYNLL1, DYRK1A, DYRK1B, DYRK2, ECH1, ECHS1, ECI2, EDC4, EEA1, EED, EEF1A1, EEF1B2, EEF1D, EEF1E1, EEF1G, EEF2, EFTUD2, EHMT1, EHMT2, EIF1AX, EIF2A, EIF2AK4, EIF2B1, EIF2B2, EIF2B3, EIF2B4, EIF2S1, EIF2S2, EIF2S3, EIF3A, EIF3B, EIF3C, EIF3D, EIF3E, EIF3F, EIF3G, EIF3H, EIF3I, EIF3J, EIF3K, EIF3L, EIF3M, EIF4A1, EIF4A2, EIF4A3, EIF4E2, EIF5, EIF5A, EIF5B, EIF6, EIPR1, ELAVL1, ELMO1, ELOB, ELOC, ELOVL5, ELP1, ELP2, ELP3, EMC1, EMC3, EMC8, ENO1, ENO2, EPHA3, EPHB2, EPHB6, EPRS1, ERAP1, ERAP2, ERGIC1, ERLEC1, ERLIN1, ERLIN2, ERN1, ERO1A, ERP44, ESD, ESYT1, ESYT2, ETF1, ETFA, ETFDH, ETNK1, EWSR1, EXOC2, EXOC7, EXOC8, EXOSC1, EXOSC2, EXOSC3, EXOSC4, EXOSC5, EXOSC7, EXOSC8, EXOSC9, EZR, FABP5, FADS2, FAF1, FAF2, FAHD2A, FAM120A, FANCD2, FANCI, FAR1, FARSA, FARSB, FASN, FASTKD5, FBL, FDFT1, FDPS, FECH, FER, FERMT3, FGFR1, FH, FHIP2A, FIBP, FIG4, FKBP1A, FKBP4, FKBP8, FLAD1, FLII, FLNA, FLNB, FLOT1, FLOT2, FMNL1, FN3KRP, FNBP1, FNTA, FNTB, FTH1, FTO, FYB1, FYN, G3BP1, G3BP2, G6PD, GAK, GALK1, GALNT2, GANAB, GAPDH, GAPVD1, GAR1, GART, GBF1, GCDH, GCN1, GDI1, GDI2, GEMIN2, GEMIN4, GEMIN5, GET3, GET4, GFPT1, GGH, GID8, GIMAP1, GINS3, GINS4, GLB1, GLCCI1, GLG1, GLO1, GLRX3, GLS, GLUD1, GLUL, GMDS, GMPS, GNA11, GNAI2, GNAQ, GNAS, GNB1, GNB2, GNE, GNL1, GOLGA2, GOLGB1, GOPC, GOT2, GPI, GPS1, GRAMD1A, GRIPAP1, GRK2, GRK3, GRSF1, GRWD1, GSK3A, GSK3B, GSKIP, GSPT1, GSR, GSTO1, GSTP1, GTF2A1, GTF2F2, GTF2I, GTF3C1, GTF3C3, GTF3C4, GTF3C5, GUSB, H1-10, H1-3, H1-4, H1-5, H2AC21, H2AX, H2AZ1, H2BC26, HACD3, HADH, HADHA, HADHB, HAGH, HAGHL, HARS1, HASPIN, HAT1, HAUS6, HAX1, HCFC1, HDAC1, HDAC10, HDAC2, HDAC3, HDAC6, HDGFL2, HDLBP, HEATR1, HECTD3, HERC2, HEXB, HEXIM1, HIBCH, HINT1, HIPK1, HIPK2, HIPK3, HK1, HLA-A, HLTF, HMG20A, HMGA1, HMGB1, HMGB2, HMGB3, HMGCS1, HMGN5, HMOX2, HNRNPA0, HNRNPA1, HNRNPA2B1, HNRNPA3, HNRNPC, HNRNPD, HNRNPF, HNRNPH1, HNRNPH2, HNRNPK, HNRNPM, HNRNPR, HNRNPU, HNRNPUL1, HNRNPUL2, HOOK3, HP1BP3, HPRT1, HSD17B10, HSD17B11, HSD17B4, HSP90AA1, HSP90AB1, HSP90B1, HSPA14, HSPA1A, HSPA4, HSPA4L, HSPA5, HSPA8, HSPA9, HSPD1, HSPE1, HSPH1, HTATSF1, HUWE1, HYOU1, HYPK, IARS1, IARS2, ICMT, IDE, IDH2, IDH3A, IDH3B, IFI16, IGF1R, IGF2R, IKBKB, IKBKE, IKZF1, ILF2, ILF3, ILK, IMMT, IMPDH2, INCENP, ING1, INPP4A, INPP5K, INSR, INTS14, IPMK, IPO4, IPO5, IPO7, IPO9, IQGAP1, IQGAP2, IRAK1, IRAK4, ISG15, ISOC1, ISOC2, ISY1, ITGA4, ITGAL, ITGB1, ITGB2, ITK, IVD, IWS1, JADE1, JAK1, JAK2, JAK3, JMJD1C, KARS1, KAT7, KDM1A, KDM3B, KHDRBS1, KHSRP, KIF11, KIF15, KIF2C, KIF4A, KIF5B, KLC1, KLHDC4, KNL1, KPNA1, KPNA2, KPNA3, KPNA4, KPNA6, KPNB1, KRR1, KRT14, KRT5, KRT78, KRT86, KSR1, KTN1, LAGE3, LANCL1, LAP3, LARP7, LARS1, LAS1L, LATS1, LCK, LCOR, LCP1, LCP2, LDHB, LEO1, LGALS3BP, LGALS9, LIG1, LIG3, LIMK1, LIMK2, LIMS1, LMAN1, LMAN2, LMNB1, LMNB2, LNPEP, LOC102724594, LONP1, LPXN, LRBA, LRPPRC, LRRC47, LRRFIP1, LSM2, LSM4, LSM6, LSM8, LSS, LTA4H, LUC7L, LUC7L2, LUC7L3, M6PR, MACF1, MACROH2A1, MAD2L1, MADD, MAEA, MAGED1, MAGOHB, MAGT1, MAIP1, MAP1A, MAP2K1, MAP2K2, MAP2K3, MAP2K4, MAP2K5, MAP2K6, MAP3K1, MAP3K11, MAP3K12, MAP3K2, MAP3K20, MAP3K21, MAP3K3, MAP3K4, MAP3K5, MAP3K7, MAP3K9, MAP4K1, MAP4K2, MAP4K3, MAP4K4, MAP4K5, MAPK1, MAPK11, MAPK14, MAPK3, MAPK6, MAPK7, MAPK8, MAPK9, MAPKAPK3, MAPKAPK5, MAPRE1, MAPRE2, MARK2, MARK3, MARK4, MAST3, MAST4, MASTL, MAT2A, MAT2B, MATR3, MAX, MBD1, MBD3, MCCC2, MCM2, MCM3, MCM4, MCM5, MCM6, MCM7, MCMBP, MCTS1, MDH1, MDH2, MDN1, ME2, MED1, MED17, MED18, MED20, MED22, MED8, MELK, MEPCE, MERTK, MFAP1, MICOS13, MIF, MINK1, MKLN1, MKNK1, MKNK2, MLEC, MLLT11, MMS19, MNAT1, MOB1B, MOB2, MOB4, MOV10, MRPL1, MRPL13, MRPL15, MRPL17, MRPL19, MRPL22, MRPL23, MRPL27, MRPL3, MRPL32, MRPL37, MRPL38, MRPL39, MRPL4, MRPL41, MRPL43, MRPL44, MRPL45, MRPL48, MRPL49, MRPL50, MRPL58, MRPL9, MRPS10, MRPS11, MRPS14, MRPS15, MRPS16, MRPS17, MRPS18A, MRPS18B, MRPS2, MRPS21, MRPS22, MRPS23, MRPS24, MRPS25, MRPS26, MRPS27, MRPS28, MRPS30, MRPS31, MRPS33, MRPS34, MRPS35, MRPS5, MRPS6, MRPS7, MRPS9, MSI2, MSMO1, MSN, MT-CO2, MTA1, MTA2, MTA3, MTCH2, MTHFD1, MTREX, MTX1, MYEF2, MYG1, MYH10, MYH9, MYL12B, MYL6, MYO18A, MYO1G, MZB1, NAA10, NAA15, NAA35, NAA50, NACA, NADSYN1, NAGK, NAMPT, NAP1L1, NAP1L4, NAPA, NAPG, NARS1, NASP, NAT10, NCAPD2, NCAPG, NCAPG2, NCAPH, NCBP1, NCBP2, NCKAP1L, NCLN, NDRG3, NDUFA13, NDUFA6, NDUFA8, NDUFS1, NDUFS2, NDUFS3, NEK2, NEK3, NEK7, NEK9, NELFB, NELFCD, NFKB1, NFS1, NHP2, NIP7, NIPSNAP1, NIPSNAP2, NIT2, NKRF, NLK, NME2, NME4, NMRAL1, NNT, NOC4L, NOL10, NOL6, NOLC1, NOMO2, NONO, NOP10, NOP2, NOP56, NOP58, NPAT, NPEPPS, NPLOC4, NPM1, NPM3, NQO1, NQO2, NRDC, NSF, NSMCE2, NSUN2, NTPCR, NUBP2, NUCB2, NUCKS1, NUCLEOLIN, NUDC, NUDCD1, NUDT14, NUDT21, NUDT5, NUMA1, NUP107, NUP155, NUP160, NUP188, NUP205, NUP210, NUP37, NUP43, NUP54, NUP62, NUP85, NUP93, NUP98, OAS2, OASL, OCIAD2, OGDH, OGFOD1, OGFR, OSBP, OSBPL8, OSGEP, OSTF1, OXCT1, OXSR1, P4HA1, P4HB, PA2G4, PABPC1, PABPC4, PABPN1, PACSIN2, PAF1, PAFAH1B1, PAFAH1B3, PAICS, PAK1, PAK2, PAK4, PAPSS1, PARP1, PARP16, PARP2, PARVG, PBK, PCBP1, PCBP2, PCGF3, PCGF5, PCID2, PCMT1, PCNA, PCYT1A, PDAP1, PDCD10, PDCD4, PDCD6IP, PDE12, PDHA1, PDHB, PDHX, PDIA3, PDIA4, PDIA6, PDIK1L, PDPK1, PDS5A, PDS5B, PDXK, PEBP1, PES1, PFAS, PFDN2, PFDN5, PFKL, PFKP, PFN1, PGAM1, PGAM5, PGD, PGK1, PGM2, PGRMC1, PHB1, PHB2, PHF14, PHF5A, PHF6, PHGDH, PHIP, PHKA1, PHKA2, PHKG2, PI16, PIH1D1, PIK3C3, PIK3R1, PIK3R4, PIKFYVE, PIM3, PIP4K2A, PIP4K2C, PITHD1, PITPNB, PKM, PKMYT1, PKN1, PKN2, PLCG1, PLEC, PLK1, PLK4, PLRG1, PM20D2, PML, PMPCA, PMPCB, PNKP, PNN, PNP, PNPT1, POGZ, POLD1, POLD2, POLE3, POLR1C, POLR2A, POLR2B, POLR2C, POLR2E, POLR2G, POLR2H, POLR2I, POLR2K, POLR2L, POLR3A, POLR3B, POLR3C, POLR3E, POP1, POR, PPA1, PPAN, PPAT, PPIA, PPIB, PPIE, PPIG, PPIH, PPIL1, PPM1F, PPM1G, PPME1, PPP1CA, PPP1CB, PPP1CC, PPP1R10, PPP1R7, PPP1R9B, PPP2CA, PPP2R1A, PPP2R2A, PPP2R5D, PPP3R1, PPP4C, PPP4R2, PPP4R3A, PPP5C, PPP6C, PPP6R1, PPT1, PPTC7, PRDX1, PRDX2, PRDX3, PRDX4, PRDX5, PRDX6, PREP, PRIM2, PRKAA1, PRKAB1, PRKAB2, PRKACA, PRKACB, PRKAG1, PRKAG2, PRKAR1A, PRKCA, PRKCB, PRKCD, PRKCH, PRKCQ, PRKCSH, PRKD2, PRKD3, PRKDC, PRKG2, PRKRA, PRKX, PRMT1, PRMT5, PRPF19, PRPF3, PRPF31, PRPF38A, PRPF4, PRPF40A, PRPF6, PRPF8, PSAP, PSAT1, PSMA1, PSMA2, PSMA3, PSMA4, PSMA5, PSMA6, PSMA7, PSMB1, PSMB10, PSMB2, PSMB3, PSMB4, PSMB5, PSMB6, PSMB7, PSMB8, PSMB9, PSMC1, PSMC2, PSMC3, PSMC4, PSMC5, PSMC6, PSMD1, PSMD10, PSMD11, PSMD12, PSMD13, PSMD14, PSMD2, PSMD3, PSMD4, PSMD5, PSMD6, PSMD7, PSMD8, PSMD9, PSME1, PSME2, PSME3, PSMG1, PSMG2, PSPC1, PTBP1, PTCD3, PTDSS1, PTGES3, PTK2, PTK2B, PTMA, PTPN1, PTPN11, PTPN6, PTPRC, PTRH2, PUF60, PUM3, PURA, PURB, PYCR2, RAB11B, RAB14, RAB1B, RAB27A, RAB2A, RAB35, RAB3GAP2, RAB7A, RAB8A, RABGGTA, RABGGTB, RAC1, RAC2, RACK1, RAD21, RAD23A, RAD50, RAE1, RAF1, RALY, RAN, RANBP1, RANBP2, RANBP3, RANBP9, RANGAP1, RAP1GAP2, RAP1GDS1, RARS1, RASSF2, RASSF5, RAVER1, RB1, RBBP4, RBBP5, RBBP7, RBM10, RBM17, RBM22, RBM25, RBM39, RBM8A, RCC1, RCC2, RCL1, RCN2, RCOR1, RECQL, RELA, RFC1, RFC2, RFC3, RFC4, RFC5, RHOA, RHOF, RHOG, RING1, RIOK1, RIOK2, RIPK3, RMND5A, RNASEH2A, RNASEH2B, RNASEH2C, RNF2, RNF213, RNF40, RNH1, RNPS1, RO60, ROCK1, ROCK2, RPA1, RPA2, RPA3, RPL10, RPL10A, RPL11, RPL12, RPL13, RPL13A, RPL14, RPL15, RPL17, RPL18, RPL18A, RPL21, RPL22, RPL23, RPL23A, RPL24, RPL26, RPL27, RPL27A, RPL28, RPL3, RPL30, RPL31, RPL32, RPL34, RPL35A, RPL37, RPL37A, RPL4, RPL5, RPL6, RPL7, RPL7A, RPL8, RPLP0, RPLP1, RPLP2, RPN1, RPN2, RPP30, RPP40, RPRD1B, RPS10, RPS11, RPS12, RPS13, RPS14, RPS15, RPS16, RPS17, RPS18, RPS19, RPS2, RPS20, RPS21, RPS23, RPS24, RPS25, RPS26, RPS27A, RPS28, RPS3, RPS3A, RPS4X, RPS5, RPS6, RPS6KA1, RPS6KA3, RPS6KA4, RPS6KA5, RPS6KB1, RPS7, RPS8, RPS9, RPSA, RPTOR, RRBP1, RRM1, RRP9, RSBN1L, RSF1, RSL1D1, RSU1, RTCB, RTF1, RTRAF, RUNX1, RUVBL1, RUVBL2, RWDD1, SACK1D, SACM1L, SAE1, SAMM50, SAP18, SAP30, SAP30BP, SART3, SBNO1, SCCPDH, SCRN1, SDHA, SDHB, SEC13, SEC23A, SEC23B, SEC24A, SEC24B, SEC24C, SEC61A1, SEC62, SEC63, SEH1L, SEL1L, SEPSECS, SEPTIN1, SEPTIN6, SEPTIN7, SEPTIN9, SET, SF3A1, SF3A2, SF3A3, SF3B1, SF3B2, SF3B3, SF3B4, SF3B5, SF3B6, SFPQ, SFXN1, SGTA, SHMT2, SIK2, SIK3, SIN3A, SKIC8, SKP1, SKP2, SLC16A1, SLC1A5, SLC25A1, SLC25A10, SLC25A11, SLC25A12, SLC25A22, SLC25A24, SLC25A3, SLC25A4, SLC25A5, SLC25A6, SLC2A1, SLC3A2, SLK, SMARCA4, SMARCA5, SMARCAD1, SMARCB1, SMARCC1, SMARCC2, SMARCD1, SMARCD2, SMARCE1, SMC1A, SMC2, SMC3, SMC4, SMC5, SMC6, SMCHD1, SMG7, SMS, SMU1, SNAPIN, SND1, SNRK, SNRNP200, SNRNP40, SNRNP70, SNRPA, SNRPA1, SNRPB, SNRPB2, SNRPC, SNRPD1, SNRPD2, SNRPD3, SNRPE, SNRPF, SNRPG, SNU13, SNW1, SNX2, SNX6, SON, SORT1, SPOP, SPTAN1, SPTBN1, SPTLC1, SPTLC2, SQOR, SRC, SRM, SRP14, SRP19, SRP54, SRP68, SRP72, SRPK1, SRPK2, SRRM1, SRRM2, SRRT, SRSF1, SRSF10, SRSF2, SRSF3, SRSF4, SRSF5, SRSF6, SRSF7, SSB, SSBP1, SSR1, SSR3, SSR4, SSRP1, ST13, STAG2, STAT1, STAT5B, STAU2, STIM1, STIP1, STK10, STK11, STK16, STK17A, STK17B, STK26, STK3, STK33, STK35, STK38, STK38L, STK39, STK4, STMN1, STOML2, STRADA, STRAP, STRBP, STRN3, STT3A, STT3B, SUB1, SUCLA2, SUCLG1, SUCLG2, SUGP2, SUGT1, SUMO1, SUN2, SUPT16H, SUPT5H, SUPT6H, SURF4, SUZ12, SV2A, SYF2, SYK, SYMPK, SYNCRIP, SYNE2, TAF1A, TAF1B, TAF1C, TAF5, TAF6, TALDO1, TAOK1, TAOK2, TAOK3, TAP1, TAP2, TARDBP, TARS1, TARS2, TBC1D15, TBCD, TBK1, TBKBP1, TBL1XR1, TBL3, TBP, TCERG1, TCF20, TCOF1, TCP1, TEC, TECR, TERF2, TESK1, TESK2, TFG, TFRC, TGFBR1, TGFBR2, THOC1, THOC2, THOC3, THOC6, THOC7, THRAP3, THUMPD1, TIAL1, TIMM50, TIPRL, TKT, TLE3, TLK1, TLK2, TLN1, TM9SF3, TM9SF4, TMED10, TMED2, TMED3, TMED5, TMED7, TMED9, TMEM33, TMEM43, TNIK, TNK2, TNPO3, TOE1, TOMM5, TOMM70, TONSL, TOP1, TOP2A, TOP2B, TP53RK, TPI1, TPM3, TPM4, TPP1, TPP2, TPR, TPRKB, TPT1, TRA2A, TRA2B, TRAPPC1, TRAPPC4, TRIM26, TRIM28, TRIM41, TRIP13, TRMT10C, TRMT61A, TRRAP, TSLIG3B, TSN, TSNAX, TSPYL2, TSR1, TTC1, TTC14, TTC33, TTK, TTLL12, TUBA1C, TUBB, TUBB2A, TUBB3, TUBB4A, TUBG1, TUBGCP2, TUBGCP3, TUFM, TWNK, TXK, TXLNA, TXN, TXNDC17, TXNDC5, TXNL1, TXNRD1, TYK2, TYMS, U2AF2, U2SURP, UBA1, UBA2, UBA6, UBE2I, UBE2O, UBE2Q1, UBE2R2, UBE3A, UBR1, UBR2, UBR4, UBR5, UBR7, UBTF, UCHL5, UCK2, UFL1, UGGT1, UGP2, UHRF1, ULK1, ULK3, UMPS, UNC13D, UPF1, UPF3B, UQCRC1, UQCRC2, USO1, USP10, USP11, USP14, USP15, USP4, USP47, USP5, USP7, UVRAG, VAC14, VARS1, VAT1, VAV1, VAV3, VBP1, VCP, VDAC1, VDAC2, VDAC3, VIM, VPS13C, VPS16, VPS18, VPS25, VPS26A, VPS26B, VPS29, VPS33A, VPS35, VPS4A, VPS4B, VPS53, VRK1, VWA8, WARS1, WASF2, WASHC4, WASHC5, WDHD1, WDR1, WDR12, WDR18, WDR26, WDR3, WDR33, WDR44, WDR48, WDR5, WDR55, WDR70, WDR76, WDR77, WDR82, WEE1, WIZ, WRNIP1, WTAP, XAB2, XPNPEP1, XPO1, XPO5, XPO7, XPOT, XRCC5, XRCC6, XRN2, YARS1, YBX1, YBX3, YEATS4, YES1, YME1L1, YTHDC1, YWHAB, YWHAE, YWHAG, YWHAH, YWHAQ, YWHAZ, ZAP70, ZBTB11, ZC3H18, ZCCHC8, ZFP62, ZFX, ZMAT2, ZMYM3, ZNF184, ZNF316, ZNF326, ZNF460, ZNF574, ZNF672, ZNF768, ZNF773, ZNHIT1, ZPR1, ZRANB2, ZW10, ZZEF1
Column: mmc6.xlsx-Dasatinib_kinobeads_assay_7-gene_name

Paper: PMC12076712 (part 12 of 13)
